Source: Rummagene, which extracts columns of genes from supplementary tables. Genes are given as human symbols even where the study used another organism, and not in the table's order.

Genes (1333): A1BG, ABAT, ABCA8, ABCA9, ABHD12B, ABI3BP, ABLIM1, ACKR4, ACMSD, ACOD1, ACSL5, ACSM3, ACSS1, ACTA2, ACTBL2, ACTG2, ACTN2, ACVRL1, ADAM19, ADAM23, ADAM28, ADAM33, ADAM8, ADAMTS10, ADAMTS12, ADAMTS2, ADAMTS3, ADAMTS4, ADAMTS7, ADAP1, ADGRF3, ADGRF4, ADH1B, ADM2, ADPRH, ADPRHL1, ADRA1D, ADTRP, AFF2, AGBL2, AGTRAP, AHDC1, AHNAK2, AHR, AIM2, AKR1C2, AKR1C3, AKR7A3, ALDH1A1, ALDH1B1, ALKBH6, ALPK1, AMZ1, ANGPTL1, ANGPTL4, ANKRD1, ANKRD22, ANKRD53, ANKRD65, ANO3, ANO4, ANPEP, ANXA10, AP1S3, APLN, APLP1, APOBEC3A, APOBEC3F, APOBEC3G, APOE, APOL1, APOL2, APOL3, APOL4, APOL6, AQP11, AQP3, ARB2A, ARHGAP11B, ARHGAP15, ARHGAP20, ARHGAP25, ARHGAP27, ARHGAP42, ARHGAP9, ARHGEF26, ARHGEF3, ARHGEF5, ARL17B, ARL9, ARMCX4, ARRB1, ARSH, ARSI, ART3, ASCL2, ASIC1, ASPHD2, ATF3, ATP10A, ATP10B, ATP2B4, ATP6V1B2, ATP7B, ATP8A2, B2M, B3GALT4, B3GNT5, B4GALT6, BAIAP2L1, BATF2, BATF3, BCAN, BCHE, BCL11A, BEGAIN, BEX1, BHLHE41, BIRC3, BLTP3A, BMAL2, BMP6, BMP8A, BNC1, BRD3, BRINP3, BST2, BTG2, BTN3A1, BTN3A2, BTN3A3, C11orf96, C16orf86, C19orf38, C1QTNF1, C1R, C1RL, C1S, C2, C22orf23, C3, C3orf38, C3orf70, C4A, C4B, C5orf46, C6orf141, C8orf34, CA11, CA13, CA2, CA9, CABLES1, CABP1, CACNA1H, CACNG6, CACNG8, CADPS, CADPS2, CALB2, CALCOCO2, CALHM6, CAMK1G, CAMK2A, CAND2, CARD10, CARD16, CARD9, CARNS1, CASP1, CASP10, CASP4, CASP7, CASTOR2, CAV1, CAVIN2, CCDC125, CCDC142, CCDC184, CCDC194, CCDC80, CCIN, CCL13, CCL2, CCL26, CCL7, CCL8, CCNA1, CCNJL, CCNK, CD226, CD274, CD302, CD37, CD38, CD40, CD47, CD5L, CD7, CD74, CD83, CDC45, CDCP1, CDH1, CDH10, CDH11, CDH13, CDH20, CDH4, CDK15, CDK18, CDKN2B, CDON, CEACAM1, CEBPB, CEBPD, CELF2, CELSR2, CENPA, CEP15, CEP57L1, CETP, CFAP300, CFAP95, CFB, CFD, CFH, CFI, CGAS, CGNL1, CGREF1, CHAC1, CHI3L1, CHRM3, CHRNA1, CHST1, CHST6, CIART, CIDEC, CIITA, CIMAP1B, CISH, CLC, CLDN18, CLDN23, CLDN5, CLEC18B, CLEC2B, CLIC2, CMKLR1, CMPK2, CMTM1, CMTM4, CNKSR2, CNN1, CNTN5, CNTNAP2, CNTNAP3, COL10A1, COL12A1, COL15A1, COL1A1, COL24A1, COL4A4, COL4A5, COL4A6, COL5A3, COL6A3, COLEC12, CORO2A, COX14, COXFA4L2, COXFA4L3, CPA4, CPA6, CPE, CPEB1, CPEB3, CPNE8, CR1L, CRABP2, CREG1, CRISPLD1, CRLF1, CRTAM, CRYAB, CRYBG1, CRYBG3, CSDC2, CSF1, CSF3, CSGALNACT1, CSPG4, CSRNP3, CTH, CTSC, CTSO, CTSS, CX3CL1, CXADR, CXCL1, CXCL10, CXCL11, CXCL12, CXCL16, CXCL2, CXCL3, CXCL5, CXCL9, CYP1A1, CYP1B1, CYP21A2, CYP4V2, CYSRT1, DAAM2, DACT3, DAPP1, DAW1, DBNDD1, DCHS1, DCLK1, DCN, DDIT3, DDIT4, DDO, DDX60, DDX60L, DENND11, DENND1A, DENND2C, DENND2D, DEPP1, DEPTOR, DES, DEXI, DGKG, DGKI, DGLUCY, DHCR24, DHCR7, DHX58, DIP2C, DIPK1A, DIRAS3, DKK1, DKK2, DLG5, DLX1, DMKN, DMRT2, DNM1, DNPEP, DOK5, DPYD, DRP2, DSEL, DTX3L, DUSP1, DUSP2, DUSP9, DYRK4, DYSF, EBI3, EDEM2, EDN1, EEPD1, EFNA3, EFNB1, EFNB2, EFNB3, EFR3B, EGF, EGR2, EGR3, EHF, EID3, ELFN2, ELOVL7, EML5, ENPP1, EPHA4, EPHA7, EPHB2, EPHB3, EPHB6, EPPK1, EPS8L1, EPSTI1, ERAP1, ERAP2, ERRFI1, ERV3-1, ESAM, ESR1, ESRP2, ETV7, EXOC3L1, EXTL1, F2RL1, FABP4, FADS2, FAM107A, FAM117B, FAM124A, FAM167B, FAM171A2, FAM171B, FAM174B, FAM186A, FAM186B, FAM20A, FAM241A, FANCL, FARS2, FASN, FAT1, FBF1, FBN1, FBN2, FBXO6, FBXW10, FCGR2A, FCRLA, FDCSP, FGF20, FGL2, FHL1, FIBCD1, FIBIN, FILIP1, FITM2, FLT3LG, FOSB, FOXN1, FOXO1, FOXQ1, FPR2, FRMD3, FRMD5, FRY, FST, FUT1, FZD5, FZD8, GABBR2, GABRQ, GADD45A, GADD45B, GADD45G, GALNT10, GALNT13, GALNT15, GALNT18, GALNT3, GAN, GAP43, GAREM1, GATA4, GBP1, GBP2, GBP3, GBP4, GBP5, GBP6, GBP7, GCH1, GCKR, GCSAM, GDF11, GDF6, GDPD5, GFRA1, GHR, GIMAP7, GIMD1, GIPR, GJC2, GJD3, GLB1L2, GLIS3, GLS, GMNC, GMPR, GOLM1, GPC4, GPD1, GPER1, GPHRA, GPR155, GPR68, GPR87, GPRC5A, GRAMD2B, GREM1, GREM2, GRID2IP, GRIK2, GRIK4, GRIN3A, GRIP2, GSAP, GSDMD, GSTK1, GUCA1A, GUK1, GULP1, GXYLT2, GZMA, H1-2, H2AC6, H2BC12, H2BC5, H3C6, H4C11, H4C8, HAPLN3, HAS1, HBA2, HBB, HBEGF, HCRTR1, HDX, HELB, HELZ2, HEPH, HERC5, HERC6, HES1, HES7, HEXD, HEY1, HGD, HGF, HHIP, HHIPL2, HLA-A, HLA-B, HLA-C, HLA-DMA, HLA-DMB, HLA-DOA, HLA-DOB, HLA-DPA1, HLA-DPB1, HLA-DRA, HLA-DRB1, HLA-DRB5, HLA-E, HLA-F, HLX, HMCN1, HMGCS1, HOXA7, HOXB6, HPS3, HPSE, HR, HS3ST1, HSBP1L1, HSD11B1, HSD17B6, HSH2D, HSPA12A, HSPA2, HSPB6, HSPB8, HSPG2, HTATIP2, ICAM1, ID4, IDO1, IFI16, IFI27, IFI30, IFI35, IFI44, IFI44L, IFI6, IFIH1, IFIT1, IFIT2, IFIT3, IFIT5, IFITM1, IFITM3, IGFBP3, IGFLR1, IGSF3, IKZF2, IL12A, IL12RB1, IL15, IL15RA, IL17B, IL17C, IL17RD, IL18BP, IL18R1, IL23A, IL27RA, IL31RA, IL32, IL33, IL33R, IL4I1, IL6, IL7, INHBE, INSYN2B, IQSEC3, IRAG1, IRF1, IRF2, IRF6, IRF7, IRF8, IRF9, IRX3, IRX5, ISG15, ISG20, ISL1, ISM2, ITGA6, ITGA7, ITGB3, ITGBL1, ITK, ITPKA, ITPKB, ITPR2, JAK2, KCNC4, KCND2, KCNE4, KCNH2, KCNK2, KCNK3, KCNMB4, KCNN4, KCTD14, KCTD4, KIAA1549, KIAA1549L, KIAA1671, KICS2, KIF25, KIF26B, KLF4, KLHDC7B, KLHL11, KLHL29, KLHL4, KRABD1, KRT17, KRT19, KRT39, KRT81, KYNU, L1CAM, LAG3, LAMA2, LAMC1, LAMC2, LAMP3, LAP3, LBX2, LCNL1, LFNG, LGALS3BP, LGALS9, LGR4, LHFPL1, LHX4, LIMS2, LINGO2, LIPH, LMCD1, LMOD1, LOC102724560, LOC122526780, LOC400499, LONRF2, LPL, LRATD1, LRATD2, LRCH2, LRP1, LRP1B, LRRC15, LRRC32, LRRC37A, LRRC4B, LRRC56, LRRC61, LRRC8E, LRRTM2, LRRTM3, LSAMP, LUM, LXN, LY6E, LY6G5C, LY6K, LYN, LYRM1, LYRM9, MAB21L1, MAF, MAFB, MAGED4B, MAGI1, MAMDC2, MAML3, MAN1C1, MAP2K6, MAP3K8, MAP3K9, MAPK8IP2, MASP1, MATN2, MCAM, MCUB, MDK, MEDAG, MEGF6, MEGF9, MESP1, MFAP4, MFAP5, MFGE8, MFSD6, MGAT5, MGP, MICAL2, MICAL3, MICB, MITD1, MITF, MLC1, MLKL, MMAA, MMP13, MMP16, MMP25, MMRN2, MN1, MNS1, MOV10, MOXD1, MPZL3, MR1, MREG, MRGPRX3, MSC, MSI2, MSMO1, MT1G, MTSS1, MTURN, MUC1, MX1, MX2, MYB, MYH10, MYH15, MYH8, MYO1B, MYO1D, MYORG, MYOZ2, MYOZ3, MYRF, NAGS, NALCN, NAMPT, NAP1L3, NBEA, NBPF10, NBPF20, NCAM1, NCR3LG1, NDRG2, NDST1, NDST3, NEDD4L, NEFL, NEFM, NEGR1, NETO1, NEURL2, NFATC2, NFATC3, NFE2L3, NHLRC1, NHSL2, NID2, NLRC3, NLRC4, NLRC5, NLRP3, NMI, NMNAT2, NNMT, NOG, NOL4, NOTCH2NLA, NOTCH3, NOVA2, NOXA1, NPIPB4, NPR3, NPTX1, NPTXR, NPW, NPY, NPY4R, NR4A1, NR4A3, NRK, NRXN3, NT5DC2, NTM, NTN1, NTN5, NUB1, NUGGC, NUTM2A, NXPH3, NYAP2, NYNRIN, OAS1, OAS2, OAS3, OASL, OAZ3, ODAPH, OGFR, OLFM2, OPTN, OR2I1, OTOGL, P2RX1, PABIR3, PABPC4L, PADI1, PALMD, PAMR1, PAPLN, PAPPA2, PAQR5, PARM1, PARP10, PARP12, PARP14, PARP8, PARP9, PATL2, PC, PCDH10, PCDH12, PCDH19, PCDHGA11, PCDHGA12, PCDHGA2, PCDHGA4, PCDHGA7, PCDHGB5, PCDHGC3, PCDHGC5, PCK2, PCLO, PCSK4, PDCD1LG2, PDE11A, PDE3A, PDE5A, PDLIM3, PDP1, PDZD8, PDZK1IP1, PDZRN4, PEG10, PELI2, PENK, PERM1, PHF11, PHLDA1, PHLPP1, PI16, PIEZO2, PIK3AP1, PIM1, PIR, PKIB, PKP1, PLA1A, PLAAT4, PLB1, PLCB1, PLCH2, PLEKHA6, PLEKHB1, PLEKHF1, PLEKHG6, PLEKHH1, PLEKHH2, PLIN4, PLN, PLSCR1, PLVAP, PLXDC2, PMAIP1, PML, PNPLA3, POGLUT2, POMK, PPA1, PPME1, PPP1R15A, PPP1R3G, PPP2R2B, PRDM1, PRDM11, PRELP, PRKCQ, PRKN, PROCR, PRR15, PRR16, PRRG4, PRRT1, PRRT2, PRSS12, PRSS35, PRSS53, PRUNE2, PSAT1, PSENEN, PSG5, PSMA3, PSMA4, PSMA6, PSMB10, PSMB8, PSMB9, PSME1, PSME2, PTGER2, PTGS2, PTN, PTPN22, PTPRD, PTPRF, PTPRN, PTPRO, PTPRQ, PTX3, PWP2, PXT1, PYCARD, PYGM, QNG1, QPRT, RAB11FIP1, RAB17, RAB20, RAB31, RAB38, RAB39B, RAB40B, RAB4B, RADX, RAMP1, RAPH1, RAPSN, RARRES1, RASAL3, RASGRP2, RASGRP3, RASL10B, RASL11A, RASSF2, RASSF9, RBCK1, RBM24, RDH5, REC8, REL, RFLNB, RGN, RGPD2, RGS4, RGS7BP, RGS9, RHBDF2, RHBDL2, RHD, RHEBL1, RIBC1, RIBC2, RIGI, RILP, RIPK2, RIPOR2, RIPOR3, RMI2, RNASEH2B, RND3, RNF114, RNF125, RNF150, RNF19B, RNF208, RNF213, ROBO2, ROBO3, ROR1, RPS6KA2, RPS6KA5, RPS6KA6, RRAD, RSAD2, RSPO3, RTL9, RTP4, RUMY3, RYR3, S100A13, S100B, S1PR1, SALL2, SAMD5, SAMD9, SAMD9L, SAMHD1, SAT1, SBSN, SCARF1, SCART1, SCD, SCGB3A2, SCIN, SCO2, SCRG1, SCYL3, SDC1, SDC2, SDSL, SEC24C, SECTM1, SELPLG, SEMA3B, SEMA3D, SEMA3F, SEMA4G, SEMA6A, SEMA7A, SEPTIN4, SERINC5, SERPINA9, SERPINB1, SERPINB2, SERPINB4, SERPINE2, SERPING1, SERTM2, SESN2, SFMBT1, SGCA, SGCD, SGCZ, SGMS2, SH2D5, SH2D6, SH3BP5, SH3PXD2B, SHANK1, SHANK2, SHFL, SHISA3, SHPRH, SHROOM2, SHROOM3, SHROOM4, SIGLEC15, SIGLEC16, SIPA1L2, SLAMF8, SLC12A7, SLC14A1, SLC15A3, SLC16A12, SLC16A14, SLC16A2, SLC16A6, SLC16A9, SLC22A2, SLC22A23, SLC22A4, SLC24A3, SLC25A23, SLC25A28, SLC26A4, SLC27A2, SLC29A2, SLC2A14, SLC2A5, SLC35F3, SLC35F6, SLC37A1, SLC38A4, SLC39A10, SLC52A3, SLC68A1, SLC7A14, SLCO5A1, SLFN12, SLFN12L, SLFN13, SLIT3, SLITRK4, SLITRK5, SMCO2, SMIM10L2B, SMIM43, SMPD3, SMTNL1, SNAPC1, SNCAIP, SNN, SNTG2, SNX30, SOCS1, SOCS3, SORBS1, SORCS1, SORL1, SOX5, SP100, SP110, SP140L, SPARC, SPEG, SPINT2, SPMIP6, SPNS1, SPOCK3, SPTA1, SPTBN2, SPTLC3, SPX, SQLE, SQOR, SSC5D, SSTR2, ST6GALNAC3, ST8SIA1, STAB1, STAMBPL1, STAR, STAT1, STAT2, STAT4, STEAP1, STEAP2, STOM, STRADA, STX11, STXBP2, STXBP5L, STXBP6, STYK1, SUCNR1, SULT1B1, SULT1E1, SV2A, SVEP1, SYCP2, SYDE2, SYNPO2, SYNPO2L, SYT12, SYT15B, SYT7, SYTL2, SZT2, TAF4B, TAGLN3, TAP1, TAP2, TAPBP, TAPBPL, TAS2R20, TBX19, TBX5, TCAF2, TCN2, TDRD7, TEAD4, TENM2, TENM3, TENM4, TENT4B, TESK2, TET1, TEX29, TGFA, THBS2, THEMIS2, THSD4, THSD7A, TIGD4, TIMP3, TINAGL1, TIPARP, TLCD1, TLDC2, TLL1, TLN2, TLR3, TLR6, TMCO4, TMEM117, TMEM132A, TMEM140, TMEM158, TMEM171, TMEM184A, TMEM190, TMEM191B, TMEM229B, TMEM268, TMEM35A, TMEM37, TMEM51, TMEM54, TMEM62, TMEM74B, TMEM86A, TMPRSS9, TMSB15C, TMTC1, TNFRSF10D, TNFRSF11B, TNFRSF14, TNFRSF1B, TNFRSF9, TNFSF10, TNFSF13B, TNFSF18, TNIP1, TNIP3, TOX, TP53TG5, TPPP3, TRAFD1, TRAPPC3L, TRIB1, TRIB3, TRIM14, TRIM21, TRIM22, TRIM25, TRIM38, TRIM56, TRIM69, TRNP1, TRPC3, TRPV4, TSC22D3, TSPAN14, TSPAN18, TSPAN2, TSPAN33, TTC3, TTLL1, TTYH2, TUB, TXNDC16, TXNDC5, TXNIP, TXNL4B, TYMP, TYRO3, UBA7, UBE2L6, UCP2, UNC13D, USF1, USP18, USP34, USP44, VAMP5, VASH1, VAT1L, VCAM1, VCL, VDR, VEGFC, VGLL3, VIT, VPS13A, VRK2, VWA3B, WARS1, WFDC1, WNT2B, WNT7B, XAF1, XIRP1, XRN1, YY2, ZBED2, ZBED6, ZC3H12A, ZDHHC23, ZFHX4, ZFPM2, ZMAT3, ZMYND15, ZNF19, ZNF223, ZNF384, ZNF417, ZNF442, ZNF469, ZNF737, ZNF792, ZNF850, ZNFX1, ZNG1C, ZNRF2
Column: CPR-53-e12862-s006.xlsx-Sheet1-Supplementary_Table_S4_Gene_expression_profiling_of_NT-MSC_and_III-MSC
Caption: III‐MSCs whereas no distinct tendency in cell cycle‐ and apoptosis‐associated genes (Figure 3A; Table **S4**)  Table S4  Click here for additional data file

Genes (1337): A1BG, ABAT, ABCA8, ABCA9, ABHD12B, ABI3BP, ABLIM1, ACKR4, ACMSD, ACOD1, ACSL5, ACSM3, ACSS1, ACTA2, ACTBL2, ACTG2, ACTN2, ACVRL1, ADAM19, ADAM23, ADAM28, ADAM33, ADAM8, ADAMTS10, ADAMTS12, ADAMTS2, ADAMTS3, ADAMTS4, ADAMTS7, ADAP1, ADGRF3, ADGRF4, ADH1B, ADM2, ADPRH, ADPRHL1, ADRA1D, ADTRP, AFF2, AGBL2, AGTRAP, AHDC1, AHNAK2, AHR, AIM2, AKR1C2, AKR1C3, AKR7A3, ALDH1A1, ALDH1B1, ALKBH6, ALPK1, AMZ1, ANGPTL1, ANGPTL4, ANKRD1, ANKRD22, ANKRD53, ANKRD65, ANO3, ANO4, ANPEP, ANXA10, AP1S3, APLN, APLP1, APOBEC3A, APOBEC3F, APOBEC3G, APOE, APOL1, APOL2, APOL3, APOL4, APOL6, AQP11, AQP3, ARB2A, ARHGAP11B, ARHGAP15, ARHGAP20, ARHGAP25, ARHGAP27, ARHGAP42, ARHGAP9, ARHGEF26, ARHGEF3, ARHGEF5, ARL17B, ARL9, ARMCX4, ARRB1, ARSH, ARSI, ART3, ASCL2, ASIC1, ASPHD2, ATF3, ATP10A, ATP10B, ATP2B4, ATP6V1B2, ATP7B, ATP8A2, B2M, B3GALT4, B3GNT5, B4GALT6, BAIAP2L1, BATF2, BATF3, BCAN, BCHE, BCL11A, BEGAIN, BEX1, BHLHE41, BIRC3, BLTP3A, BMAL2, BMP6, BMP8A, BNC1, BRD3, BRINP3, BST2, BTG2, BTN3A1, BTN3A2, BTN3A3, C11orf96, C16orf86, C19orf38, C1QTNF1, C1R, C1RL, C1S, C2, C22orf23, C3, C3orf38, C3orf70, C4A, C4B, C5orf46, C6orf141, C8orf34, CA11, CA13, CA2, CA9, CABLES1, CABP1, CACNA1H, CACNG6, CACNG8, CADPS, CADPS2, CALB2, CALCOCO2, CALHM6, CAMK1G, CAMK2A, CAND2, CARD10, CARD16, CARD9, CARNS1, CASP1, CASP10, CASP4, CASP7, CASTOR2, CAV1, CAVIN2, CCDC125, CCDC142, CCDC184, CCDC194, CCDC80, CCIN, CCL13, CCL2, CCL26, CCL7, CCL8, CCNA1, CCNJL, CCNK, CD226, CD274, CD302, CD37, CD38, CD40, CD47, CD5L, CD7, CD74, CD83, CDC45, CDCP1, CDH1, CDH10, CDH11, CDH13, CDH20, CDH4, CDK15, CDK18, CDKN2B, CDON, CEACAM1, CEBPB, CEBPD, CELF2, CELSR2, CENPA, CEP15, CEP57L1, CETP, CFAP300, CFAP95, CFB, CFD, CFH, CFI, CGAS, CGNL1, CGREF1, CHAC1, CHI3L1, CHRM3, CHRNA1, CHST1, CHST6, CIART, CIDEC, CIITA, CIMAP1B, CISH, CLC, CLDN18, CLDN23, CLDN5, CLEC18B, CLEC2B, CLIC2, CMKLR1, CMPK2, CMTM1, CMTM4, CNKSR2, CNN1, CNTN5, CNTNAP2, CNTNAP3, COL10A1, COL12A1, COL15A1, COL1A1, COL24A1, COL4A4, COL4A5, COL4A6, COL5A3, COL6A3, COLEC12, CORO2A, COX14, COXFA4L2, COXFA4L3, CPA4, CPA6, CPE, CPEB1, CPEB3, CPNE8, CR1L, CRABP2, CREG1, CRISPLD1, CRLF1, CRTAM, CRYAB, CRYBG1, CRYBG3, CSDC2, CSF1, CSF3, CSGALNACT1, CSPG4, CSRNP3, CTAGE4, CTH, CTSC, CTSO, CTSS, CX3CL1, CXADR, CXCL1, CXCL10, CXCL11, CXCL12, CXCL16, CXCL2, CXCL3, CXCL5, CXCL9, CYP1A1, CYP1B1, CYP21A2, CYP4V2, CYSRT1, DAAM2, DACT3, DAPP1, DAW1, DBNDD1, DCHS1, DCLK1, DCN, DDIT3, DDIT4, DDO, DDX60, DDX60L, DENND11, DENND1A, DENND2C, DENND2D, DEPP1, DEPTOR, DES, DEXI, DGKG, DGKI, DGLUCY, DHCR24, DHCR7, DHX58, DIP2C, DIPK1A, DIRAS3, DKK1, DKK2, DLG5, DLX1, DMKN, DMRT2, DNM1, DNPEP, DOK5, DPYD, DRP2, DSEL, DTX3L, DUSP1, DUSP2, DUSP9, DYRK4, DYSF, EBI3, EDEM2, EDN1, EEPD1, EFNA3, EFNB1, EFNB2, EFNB3, EFR3B, EGF, EGR2, EGR3, EHF, EID3, ELFN2, ELOVL7, EML5, ENPP1, EPHA4, EPHA7, EPHB2, EPHB3, EPHB6, EPPK1, EPS8L1, EPSTI1, ERAP1, ERAP2, ERRFI1, ERV3-1, ESAM, ESR1, ESRP2, ETV7, EXOC3L1, EXTL1, F2RL1, FABP4, FADS2, FAM107A, FAM117B, FAM124A, FAM167B, FAM171A2, FAM171B, FAM174B, FAM186A, FAM186B, FAM20A, FAM241A, FANCL, FARS2, FASN, FAT1, FBF1, FBN1, FBN2, FBXO6, FBXW10, FCGR2A, FCRLA, FDCSP, FGF20, FGL2, FHL1, FIBCD1, FIBIN, FILIP1, FITM2, FLT3LG, FOSB, FOXN1, FOXO1, FOXQ1, FPR2, FRMD3, FRMD5, FRY, FST, FUT1, FZD5, FZD8, GABBR2, GABRQ, GADD45A, GADD45B, GADD45G, GALNT10, GALNT13, GALNT15, GALNT18, GALNT3, GAN, GAP43, GAREM1, GATA4, GBP1, GBP2, GBP3, GBP4, GBP5, GBP6, GBP7, GCH1, GCKR, GCSAM, GDF11, GDF6, GDPD5, GFRA1, GHR, GIMAP7, GIMD1, GIPR, GJC2, GJD3, GLB1L2, GLIS3, GLS, GMNC, GMPR, GOLM1, GPC4, GPD1, GPER1, GPHRA, GPR155, GPR68, GPR87, GPRC5A, GRAMD2B, GREM1, GREM2, GRID2IP, GRIK2, GRIK4, GRIN3A, GRIP2, GSAP, GSDMD, GSTK1, GUCA1A, GUK1, GULP1, GXYLT2, GZMA, H1-2, H2AC18, H2AC6, H2BC12, H2BC5, H3C6, H4C11, H4C8, HAPLN3, HAS1, HBA2, HBB, HBEGF, HCRTR1, HDX, HELB, HELZ2, HEPH, HERC5, HERC6, HES1, HES7, HEXD, HEY1, HFE, HGD, HGF, HHIP, HHIPL2, HLA-A, HLA-B, HLA-C, HLA-DMA, HLA-DMB, HLA-DOA, HLA-DOB, HLA-DPA1, HLA-DPB1, HLA-DRA, HLA-DRB1, HLA-DRB5, HLA-E, HLA-F, HLX, HMCN1, HMGCS1, HOXA7, HOXB6, HPS3, HPSE, HR, HS3ST1, HSBP1L1, HSD11B1, HSD17B6, HSH2D, HSPA12A, HSPA2, HSPB6, HSPB8, HSPG2, HTATIP2, ICAM1, ID4, IDO1, IFI16, IFI27, IFI30, IFI35, IFI44, IFI44L, IFI6, IFIH1, IFIT1, IFIT2, IFIT3, IFIT5, IFITM1, IFITM3, IGFBP3, IGFLR1, IGSF3, IKZF2, IL12A, IL12RB1, IL15, IL15RA, IL17B, IL17C, IL17RD, IL18BP, IL18R1, IL23A, IL27RA, IL31RA, IL32, IL33, IL33R, IL4I1, IL6, IL7, INHBE, INSYN2B, IQSEC3, IRAG1, IRF1, IRF2, IRF6, IRF7, IRF8, IRF9, IRX3, IRX5, ISG15, ISG20, ISL1, ISM2, ITGA6, ITGA7, ITGB3, ITGBL1, ITK, ITPKA, ITPKB, ITPR2, JAK2, KCNC4, KCND2, KCNE4, KCNH2, KCNK2, KCNK3, KCNMB4, KCNN4, KCTD14, KCTD4, KIAA1549, KIAA1549L, KIAA1671, KICS2, KIF25, KIF26B, KLF4, KLHDC7B, KLHL11, KLHL29, KLHL4, KRABD1, KRT17, KRT19, KRT39, KRT81, KYNU, L1CAM, LAG3, LAMA2, LAMC1, LAMC2, LAMP3, LAP3, LBX2, LCNL1, LFNG, LGALS3BP, LGALS9, LGR4, LHFPL1, LHX4, LIMS2, LINGO2, LIPH, LMCD1, LMOD1, LONRF2, LPL, LRATD1, LRATD2, LRCH2, LRP1, LRP1B, LRRC15, LRRC32, LRRC37A, LRRC4B, LRRC56, LRRC61, LRRC8E, LRRTM2, LRRTM3, LSAMP, LUM, LXN, LY6E, LY6G5C, LY6K, LYN, LYRM1, LYRM9, MAB21L1, MAF, MAFB, MAGED4B, MAGI1, MAMDC2, MAML3, MAN1C1, MAP2K6, MAP3K8, MAP3K9, MAPK8IP2, MASP1, MATN2, MCAM, MCUB, MDK, MEDAG, MEGF6, MEGF9, MESP1, MFAP4, MFAP5, MFGE8, MFSD6, MGAT5, MGP, MICAL2, MICAL3, MICB, MITD1, MITF, MLC1, MLKL, MMAA, MMP13, MMP16, MMP25, MMRN2, MN1, MNS1, MOV10, MOXD1, MPZL3, MR1, MREG, MRGPRX3, MSC, MSI2, MSMO1, MT-ND4L, MT1G, MTSS1, MTURN, MUC1, MX1, MX2, MYB, MYH10, MYH15, MYH8, MYO1B, MYO1D, MYORG, MYOZ2, MYOZ3, MYRF, NAGS, NALCN, NAMPT, NAP1L3, NBEA, NBPF10, NBPF20, NCAM1, NCR3LG1, NDRG2, NDST1, NDST3, NEDD4L, NEFL, NEFM, NEGR1, NETO1, NEURL2, NFATC2, NFATC3, NFE2L3, NHLRC1, NHSL2, NID2, NLRC3, NLRC4, NLRC5, NLRP3, NMI, NMNAT2, NNMT, NOG, NOL4, NOMO2, NOTCH2NLA, NOTCH3, NOVA2, NOXA1, NPIPB4, NPR3, NPTX1, NPTXR, NPW, NPY, NPY4R, NR4A1, NR4A3, NRK, NRXN3, NT5DC2, NTM, NTN1, NTN5, NUB1, NUGGC, NUTM2A, NXPH3, NYAP2, NYNRIN, OAS1, OAS2, OAS3, OASL, OAZ3, ODAPH, OGFR, OLFM2, OPTN, OR2I1, OTOGL, P2RX1, PABIR3, PABPC4L, PADI1, PALM2AKAP2, PALMD, PAMR1, PAPLN, PAPPA2, PAQR5, PARM1, PARP10, PARP12, PARP14, PARP8, PARP9, PATL2, PC, PCDH10, PCDH12, PCDH19, PCDHGA11, PCDHGA12, PCDHGA2, PCDHGA4, PCDHGA7, PCDHGB5, PCDHGC3, PCDHGC5, PCK2, PCLO, PCSK4, PDCD1LG2, PDE11A, PDE3A, PDE5A, PDLIM3, PDP1, PDPK1, PDZD8, PDZK1IP1, PDZRN4, PEG10, PELI2, PENK, PERM1, PHF11, PHLDA1, PHLPP1, PI16, PIEZO2, PIK3AP1, PIM1, PIR, PKIB, PKP1, PLA1A, PLAAT4, PLB1, PLCB1, PLCH2, PLEKHA6, PLEKHB1, PLEKHF1, PLEKHG6, PLEKHH1, PLEKHH2, PLIN4, PLN, PLSCR1, PLVAP, PLXDC2, PMAIP1, PML, PNPLA3, POGLUT2, POMK, PPA1, PPME1, PPP1R15A, PPP1R3G, PPP2R2B, PRDM1, PRDM11, PRELP, PRKCQ, PRKN, PROCR, PRR15, PRR16, PRRC2B, PRRG4, PRRT1, PRRT2, PRSS12, PRSS35, PRSS53, PRUNE2, PSAT1, PSENEN, PSG5, PSMA3, PSMA4, PSMA6, PSMB10, PSMB8, PSMB9, PSME1, PSME2, PTGER2, PTGS2, PTN, PTPN22, PTPRD, PTPRF, PTPRN, PTPRO, PTPRQ, PTX3, PWP2, PXT1, PYCARD, PYGM, QNG1, QPRT, RAB11FIP1, RAB17, RAB20, RAB31, RAB38, RAB39B, RAB40B, RAB4B, RADX, RAMP1, RAPH1, RAPSN, RARRES1, RASAL3, RASGRP2, RASGRP3, RASL10B, RASL11A, RASSF2, RASSF9, RBCK1, RBM24, RDH5, REC8, REL, RFLNA, RFLNB, RGN, RGPD2, RGS4, RGS7BP, RGS9, RHBDF2, RHBDL2, RHD, RHEBL1, RIBC1, RIBC2, RIGI, RILP, RIPK2, RIPOR2, RIPOR3, RMI2, RNASEH2B, RND3, RNF114, RNF125, RNF150, RNF19B, RNF208, RNF213, ROBO2, ROBO3, ROR1, RPS6KA2, RPS6KA5, RPS6KA6, RRAD, RSAD2, RSPO3, RTL9, RTP4, RUMY3, RYR3, S100A13, S100B, S1PR1, SALL2, SAMD5, SAMD9, SAMD9L, SAMHD1, SAT1, SBSN, SCARF1, SCART1, SCD, SCGB3A2, SCIN, SCO2, SCRG1, SCYL3, SDC1, SDC2, SDSL, SEC24C, SECTM1, SELPLG, SEMA3B, SEMA3D, SEMA3F, SEMA4G, SEMA6A, SEMA7A, SERINC5, SERPINA9, SERPINB1, SERPINB2, SERPINB4, SERPINE2, SERPING1, SERTM2, SESN2, SFMBT1, SGCA, SGCD, SGCZ, SGMS2, SH2D5, SH2D6, SH3BP5, SH3PXD2B, SHANK1, SHANK2, SHFL, SHISA3, SHPRH, SHROOM2, SHROOM3, SHROOM4, SIGLEC15, SIGLEC16, SIPA1L2, SLAMF8, SLC12A7, SLC14A1, SLC15A3, SLC16A12, SLC16A14, SLC16A2, SLC16A6, SLC16A9, SLC22A2, SLC22A23, SLC22A4, SLC24A3, SLC25A23, SLC25A28, SLC26A4, SLC27A2, SLC29A2, SLC2A14, SLC2A5, SLC35F3, SLC35F6, SLC37A1, SLC38A4, SLC39A10, SLC52A3, SLC68A1, SLC7A14, SLCO5A1, SLFN12, SLFN12L, SLFN13, SLIT3, SLITRK4, SLITRK5, SMCO2, SMIM10L2B, SMIM43, SMPD3, SMTNL1, SNAPC1, SNCAIP, SNN, SNTG2, SNX30, SOCS1, SOCS3, SOD2, SORBS1, SORCS1, SORL1, SOX5, SP100, SP110, SP140L, SPARC, SPEG, SPINT2, SPMIP6, SPNS1, SPOCK3, SPTA1, SPTBN2, SPTLC3, SPX, SQLE, SQOR, SSC5D, SSTR2, ST6GALNAC3, ST8SIA1, STAB1, STAMBPL1, STAR, STAT1, STAT2, STAT4, STEAP1, STEAP2, STOM, STRADA, STX11, STXBP2, STXBP5L, STXBP6, STYK1, SUCNR1, SULT1B1, SULT1E1, SV2A, SVEP1, SYCP2, SYDE2, SYNPO2, SYNPO2L, SYT12, SYT7, SYTL2, SZT2, TAF4B, TAGLN3, TAP1, TAP2, TAPBP, TAPBPL, TAS2R20, TBX19, TBX5, TCAF2, TCN2, TDRD7, TEAD4, TENM2, TENM3, TENM4, TENT4B, TESK2, TET1, TEX29, TGFA, THBS2, THEMIS2, THSD4, THSD7A, TIGD4, TIMP3, TINAGL1, TIPARP, TLCD1, TLDC2, TLL1, TLN2, TLR3, TLR6, TMCO4, TMEM117, TMEM132A, TMEM140, TMEM158, TMEM171, TMEM184A, TMEM190, TMEM191B, TMEM229B, TMEM268, TMEM35A, TMEM37, TMEM51, TMEM54, TMEM62, TMEM74B, TMEM86A, TMPRSS9, TMSB15B, TMTC1, TNFRSF10D, TNFRSF11B, TNFRSF14, TNFRSF1B, TNFRSF9, TNFSF10, TNFSF13B, TNFSF18, TNIP1, TNIP3, TOX, TP53TG5, TPPP3, TRAFD1, TRAPPC3L, TRIB1, TRIB3, TRIM14, TRIM21, TRIM22, TRIM25, TRIM38, TRIM56, TRIM69, TRNP1, TRPC3, TRPV4, TSC22D3, TSPAN14, TSPAN18, TSPAN2, TSPAN33, TTC3, TTLL1, TTYH2, TUB, TXNDC16, TXNDC5, TXNIP, TXNL4B, TYMP, TYRO3, UBA7, UBE2L6, UCP2, UNC13D, USF1, USP18, USP34, USP44, VAMP5, VASH1, VAT1L, VCAM1, VCL, VDR, VEGFC, VGLL3, VIT, VPS13A, VRK2, VWA3B, WARS1, WFDC1, WNT2B, WNT7B, XAF1, XIRP1, XRN1, YY2, ZBED2, ZBED6, ZC3H12A, ZDHHC23, ZFHX4, ZFPM2, ZMAT3, ZMYND15, ZNF19, ZNF223, ZNF384, ZNF417, ZNF442, ZNF469, ZNF737, ZNF792, ZNF850, ZNFX1, ZNRF2
Column: CPR-53-e12862-s006.xlsx-Sheet1-Unnamed_6
Caption: III‐MSCs whereas no distinct tendency in cell cycle‐ and apoptosis‐associated genes (Figure 3A; Table **S4**)  Table S4  Click here for additional data file

Genes (14): ACAN, ADIPOQ, BGLAP, CCL2, CXCL12, IDO1, IL10, IL6, NANOG, POU5F1, PTGS2, RUNX2, SOX2, SOX9
Column: CPR-53-e12862-s001.docx-2-Gene
Caption: hUC‐MSCs were preconditioned with the indicated cytokines and detailed procedures as listed in Table **S1**  Supplementary Material  Click here for additional data file

Paper: PMC7445411
